Source: Rummagene, which extracts columns of genes from supplementary tables. Genes are given as human symbols even where the study used another organism, and not in the table's order.

Genes (21): CCL2 CCL27 CCL5 CCL7 CXCL10 CXCL9 HGF IL10 IL13 IL17A IL18 IL2 IL4 IL5 IL6 IL7 IL9 KITLG MIF TNFSF10 VEGFA
Column: DataSheet_1.docx-1-Cytokines; DataSheet_1.docx-3-Abbreviations
Caption: 10.7 million SNPs and 41 circulating cytokine concentrations. Relevant details are presented in the **Supplementary material**  Click here for additional data file

Paper: PMC10761470
